Paper: PMC10644098 (part 3 of 4)
Gene lists read by software from the paper's tables and supplementary files (Rummagene). Names were converted to human gene symbols, whatever the organism studied; row order is not kept.

Column: BLOOD_BLD-2023-019721-mmc9.xlsx-all_clusterCLP_pro-B1_pat_ctr_W-Unnamed_0
Caption: Supplemental Table 8
Genes (1319): YPEL5, ARGLU1, CCDC85B, YWHAH, SMARCA5, CAMLG, TMEM243, PABPN1, ACIN1, HLA-DRA, CHST11, CRYGD, PPIB, UQCR10, HNRNPR, CMTM7, PHF19, RPS19, HINT1, YBX3, RNMT, ATP5F1B, DENR, PRSS57, RPL41, ERICH1, ID3, KDM6B, NDUFS5, UBE2L6, ATP5MK, RPL32, BST2, CHMP1B, IGFBP7, UHRF1, NARF, VCP, MSI2, ZCRB1, EMC6, REXO2, AKAP12, COX8A, PSMA6, EWSR1, COX7B, FXYD2, TUBB, UBXN4, BAZ2A, DCTN3, KLF3, PRRC2C, CSNK1A1, RAP1B, OCIAD2, BBX, KPNB1, SSBP2, EIF5B, HNRNPM, PHIP, TRAPPC6A, AMD1, MPP1, POLR1H, ATF3, H3-3A, MT-ND6, PMAIP1, TRAPPC1, NME4, TMEM50A, CCT7, PAIP2, PDIA6, COL6A3, POLR2G, ROCK1, RBM3, TMEM131L, RPL22, TPT1, MRPS21, RPS4Y1, CHCHD5, COX6B1, ATP5PB, UQCRHL, HSD17B11, MYADM, EIF3K, YWHAB, RPS27L, RPS28, CCL3, AHSA1, RABAC1, STMN1, ZNHIT1, MT-ATP8, SF3B6, VDAC1, HHEX, UQCRB, DDX3X, TYMS, IFI6, JTB, EIF3A, EIF3I, EIF4B, USP15, BCLAF1, GSTK1, TIMM17B, CDKN2D, DNAJB4, UXT, HLA-A, ERH, SLC38A1, PRDX2, CXCL2, C1QBP, HNRNPL, RPS9, PDE4B, RPL17, NBEAL1, ETHE1, DSTN, NR3C1, RILPL2, RAB2A, RHOA, RPS12, LAT2, FOS, KRT10, TRA2B, YBX1, CDC40, NDUFB2, ZFP36L2, EEF2, HMGN3, PPM1K, SNRPF, ALDOA, EIF6, UQCRFS1, PQBP1, PRKCSH, MYL6B, SLC2A3, DDIT4, SOD1, TCL1A, NFKBIZ, MT-ND3, HNRNPA2B1, BAALC, ZC3H15, SPI1, IGLL1, RPAIN, TRH, BZW2, RNASEK, TBCA, ADGRE5, NME3, ENO1, UBE2G1, SNU13, LTB, ZFP36, HADHA, ERP29, FTH1, FKBP8, LSM5, SMARCB1, RPN2, SRSF2, IFITM1, SPEN, HNRNPD, ANAPC15, RPL6, MYH9, SPINK2, IFITM2, DDX24, TLE5, PSMB7, HNRNPH1, RPL7A, PPP1CA, RPL36AL, RAB7A, SRSF10, MIS18BP1, HLA-B, NUDT1, EIF1B, ACTB, LUC7L2, SRSF4, RGS2, PSMA4, KMT2E, CHIC2, CD164, UBE2L3, RSRP1, RBMX, DNAJC8, RPS23, HIGD2A, CITED2, PFDN5, RIOK3, PTRHD1, SNRNP70, SDE2, SNRPD3, ATP5ME, IDH2, PA2G4, NPM3, NFKBID, POLR1F, SRRM1, FKBP4, HSPA8, PSMB2, RASGRP2, PLIN2, CALM3, HLA-DMA, DNAJB6, PCBP2, AIF1, LHPP, IMPDH2, IK, DPP7, ARPC3, RBBP6, UBE2B, APEX1, SFPQ, CHCHD2, SF3B5, DNAJC15, ITM2C, ARL6IP4, PSMD7, EIF2A, CHCHD10, JAK1, RGS10, EIF3F, LGALS1, NPM1, SUMO2, PRP4K, SRSF3, YWHAQ, KRTCAP2, CD82, SELENOF, ZFAND5, DYNLRB1, GPBP1, CALR, ZYX, STRAP, GLUL, CYFIP2, PRR13, GADD45A, SPAG9, PRPF40A, BRD4, SEC11A, CD79B, EML4, ITGAE, EGR1, RBX1, MRPL57, TSPO, SERBP1, SP110, SCMH1, HTATSF1, TRMT112, CGGBP1, MYCBP2, DNPH1, GNG5, ACAP2, TMA7, COXFA4, NIBAN3, DRAP1, SEC62, TXN, XRCC6, RPL26, CLEC2B, SYPL1, HSP90B1, EID1, CD37, PPIA, PSMD12, EBF1, FUS, NKG7, PPIH, SNRPE, RNF181, CANX, HSBP1, RPS2, RPS25, ASXL1, PNPLA2, NUCB1, SNRPD2, BEX3, NKAP, MRPS5, PSMB10, MYL12B, PCF11, HNRNPUL1, AREG, DDX18, RAN, TSC22D1, LAMTOR5, BRK1, RSL24D1, TAF1D, LEF1, RPS11, CDKN1A, SLC3A2, ATP5MC2, SSR4, ALKBH7, PSME1, HNRNPF, RPL36A, RPL18, DYNLL1, PHB2, ID1, SF3A2, RPL24, CIRSR, USP22, H2BC12, RAB13, ATP5PD, SEC61G, MT-CYB, CSRNP1, BAZ1A, SNRPB2, ARPC5, CHORDC1, SF3B2, PUM1, MEA1, TCERG1, MIDN, CXCR4, MT-ND1, FXYD5, PPIG, MTPN, CDK12, FOSB, BRWD1, PSAP, RPL5, ARL6IP1, CD69, VPS51, HNRNPC, HSPA4, DNAJA1, ANXA1, COPS9, ACP1, DHX9, IRF1, UQCRH, RBM17, RPL3, IDI1, PRPF38B, SRGN, TLK1, IER2, DUSP23, ITGA4, TOP1, TSTD1, HNRNPU, EIF5A, POLR2L, PSME2, PAG1, RPS5, TUBA1A, FIS1, LSP1, TAOK3, SRSF5, ZNF593, MYL12A, DAZAP2, CCT5, HP1BP3, CIAO2B, FABP5, EIF4A2, EIF3M, TUFM, HLA-DRB1, CSF3R, CCT3, DNTT, MORF4L1, ERGIC3, PHACTR1, CHD1, GDI2, GSTP1, BAX, JARID2, SNX2, SRRM2, SLC25A6, FHIT, JPT1, OLA1, PRKCB, SSBP1, SPTBN1, SSB, P4HB, TMEM147, ISG15, CAT, RAB11A, MRPL21, GNAI2, RPL37, MCRIP1, SLC38A2, SRSF11, NME2, GNAS, KLF4, TCF4, GLRX, DUSP2, FTL, RPL7, CD79A, LDHA, EIF3H, MIER1, CD63, CALM2, NCF1, YME1L1, ATP5F1A, DDX17, PHF3, NONO, ADRM1, SLC25A3, WTAP, H1-2, PSMD8, NSA2, TIMM13, HNRNPA1, TMBIM6, PRPF8, EIF1, SYK, ATP5F1E, MRPL18, SF1, FOXP1, SUMO3, ATP5F1C, TMEM160, ATP5MC1, MGST3, COX5A, KRAS, HMGA1, H1-3, TUBA1B, BCL11A, WDR83OS, TPR, EEF1D, NDUFAB1, G3BP2, PSMB3, EIF3G, RPLP0, ERGIC1, MPC2, LSM3, SSNA1, RPL10A, ELOB, MIEN1, MDM4, SMIM24, GOLGB1, TSPYL2, ARPC2, TERF2IP, MAGOH, RPS26, RSRC2, NDUFS7, MPHOSPH8, DDAH2, ZEB2, SHOC2, RPS15, APP, COX6C, PABPC1, RB1CC1, PTPN1, ISG20, CFAP68, ATP5MF, TOMM7, SRP72, C1QTNF4, BCL7A, IDS, MRPS24, H2AZ1, ARPC5L, SSR2, PTP4A2, BACH2, TTC3, RNASEH2B, PTPRC, SSH2, CLINT1, TBCB, LST1, CWC25, MT-ND2, RPL27A, HINT2, PCM1, DUT, RBMX2, USP16, MDK, STAT3, PSMB9, RPS17, TKT, NDUFA1, UBE2D3, NDUFS3, BUD31, ARMH1, SYF2, SNRPA, ATXN7L3B, C19orf53, NUCLEOLIN, PARP1, NOP10, PTGES3, SH3BGRL3, MT-ND5, DDX21, MACROH2A1, SMDT1, TAF7, HSPB1, RALA, ELK3, SRSF7, NUDC, HMGB1, BRD2, NDUFA12, SERTAD1, FAM133B, C11orf58, ARHGDIA, PGK1, ACAP1, MZB1, MZT2A, CCDC59, TRAPPC2L, CDC42, CHD4, CLIC1, SKP1, MRPL52, H2AZ2, TGFBR2, ATP5MC3, PKN2, RALY, HSH2D, JMJD1C, DNAJC4, SMG1, MME, RC3H1, PIM3, ATP6V1G1, ARPP21, ID2, TSEN34, TOX4, EIF4G2, COX6A1, ERO1B, ATP6V1F, RPL38, SCAND1, PAXX, EIF2S3, UBL5, PIK3R1, SLC25A5, RACK1, CLPP, ENY2, PTBP1, ICAM3, MCFD2, MLF2, FBL, PCDH9, PPP1R2, CDC37, SLC25A36, EZR, GTF2B, CELF2, EIF4EBP1, EGFL7, RPLP2, C12orf57, MDH2, PPP1R15A, HSP90AB1, SMC4, MRPL54, CD99, ENSA, MAP1LC3B, UCP2, CAMTA1, CALHM6, SMAP1, RPS13, PARK7, SPINT2, ITM2B, PRDX1, HNRNPDL, SF3A1, PRDX5, NAA38, UTRN, GATA2, LRIF1, USP1, SOX4, MRPS33, CNBP, PKM, CUX1, TRIR, RTN4, RUNX1, PPP1R10, TCP1, FKBP1A, NDUFS4, LUC7L3, EIF5, CLK1, RBM8A, PNRC2, KCNAB2, PAFAH1B3, RNF130, MAN1A2, GABARAP, LBH, TLE4, TCF25, ANKRD28, NEU1, RPL23, POLR2A, MAP7D1, LIMD2, TXN2, POLR2I, ETV6, MCM7, ACTG1, CARHSP1, BAG1, IFRD1, ELOC, RPL22L1, BEX2, CENPX, H2AX, NGLY1, MAP3K8, NAP1L1, ARF5, LSM2, ABRACL, VPREB3, UQCR11, HMGN1, ZFR, OST4, LAMTOR4, H2AC6, TOMM20, CNOT4, TMEM263, VPS28, MT-CO2, ETF1, DARS1, FNBP4, NPW, ATP5F1D, DEDD2, SPIB, RPS16, HMGN2, MAD2L2, EMP3, KMT2C, ELF1, UFC1, NUCKS1, PPP1R12A, ZNF207, MSN, RPL37A, LMO4, PTPRCAP, U2SURP, EIF1AX, NR4A1, VIM, RHOB, MRPS12, PGD, COX7C, MLXIP, CD24, IER3, ZNF292, LMAN1, ARID4B, DBI, UPF3B, SET, HNRNPH3, RPL23A, TAPBP, FGFR1OP2, HLA-C, MYL6, EDF1, HSPA9, DNAJA2, YTHDC1, VDAC2, IFI16, MLEC, RBIS, GAMT, HSPA6, COPE, SENP6, LCP1, CDKN2AIP, SQSTM1, TMEM219, ZNF428, SNRPB, CCDC12, HMGB2, UVRAG, PDIA3, PSMB1, SSR3, NASP, PPDPF, RNASEH2C, HNRNPAB, CALM1, PFN1, ACSM3, DDT, POLR1D, SELENOK, RPL13A, NKTR, BTF3, DNAJC1, TUBB4B, SAT1, ZFP36L1, H3-3B, TOP2B, RTRAF, IKZF1, TALDO1, TMEM256, DNAJC19, HSPD1, NEIL1, ANAPC11, TPM3, AUP1, CD44, LARS1, RPL34, GNA15, COMMD6, MAF1, SIAH2, TRAM1, CHD2, GNG11, COX7A2L, NDUFB10, MBNL1, EIF4A1, PNRC1, UBB, AURKAIP1, DNTTIP2, DYNC1H1, SEC61B, ST13, ELF2, NUCB2, TRIM28, SNAP23, GRB2, RPLP1, CLTA, UBXN1, ILF2, ANAPC16, BTG2, RPL30, RPS29, ANP32A, PSIP1, CASC3, GABARAPL2, BBLN, RELB, RPS6, ANKRD12, CKS2, ROMO1, TRIM44, TENT5A, KIF2A, RAMP1, PYCARD, RPL12, SON, YWHAZ, C1orf52, LUZP1, POLR2F, TPI1, RBM33, COX14, LENG8, USE1, MTDH, FAAP20, ARF1, PEBP1, SIVA1, PPP1R18, BZW1, TMSB4X, PHF14, HSD17B10, SMCHD1, CD74, RPL39, RNF7, HIF1A, KLF6, DDX5, SECISBP2L, ILF3, GPX4, BPTF, RTF1, KTN1, PSMB6, TMEM208, NBDY, IFITM3, SMNDC1, IER5L, VPS35, PRDX6, CORO1A, NOP58, RPL21, DDX46, BANF1, UBE2D2, H1-10, LEPROTL1, NHP2, RPL29, ZC3HAV1, RPS3, CACYBP, RPL27, NDUFB7, IER5, AHNAK, RPS8, LRRFIP1, CSDE1, SMC1A, FAM204A, ZFAND2A, RPSA, CEP350, RSBN1, SBDS, HLA-DPA1, MIF, PPM1G, TAGLN2, VAPA, NOP53, HLA-DRB5, AFF3, TPM4, SOCS3, APRT, CCNI, ATRX, HSP90AA1, PCBD1, EIF4A3, NENF, PPP1R14B, CD52, REL, NT5C, APLP2, MT-CO1, PFDN2, CD47, REST, RPS18, PNN, HNRNPK, PDCD5, SYNCRIP, RPS14, PNKD, SRP14, POLE3, NDUFB4, CSTB, MT-CO3, RPL35, TAX1BP1, SF3B1, RPL35A, H1-0, B2M, PNISR, OSBPL8, RNPS1, MZT2B, HSPE1, HLA-DPB1, SMIM26, CENPN, PCBP1, HSPA1B, MARCKSL1, JUNB, CYBA, IGLL5, NDUFAF3, ATG101, RPS4X, TXNIP, EIF3L, RPS27, RANBP1, EIF2S2, PRELID1, NACA, GYPC, HNRNPA3, TSC22D3, SUPT4H1, TFDP2, AP2S1, APPL1, ATP5IF1, DEK, CHD9, OAZ1, RPS24, EPC1, YWHAG, ANKRD11, RCSD1, S100A6, AKIRIN1, APBB1IP, GUK1, PLAC8, H2AC8, LAGE3, RPS7, TIMP1, S100A10, SH3BGRL, S1PR4, RPL13, RPL8, RPL19, KDELR1, UBE3A, STK17B, RPS10, ARHGEF7, SNX3, FLNA, TXNL4A, RPL10, TCEAL4, SAP18, CARD19, DNAJB1, NDUFS8, NDUFA6, MT-ND4L, KLF10, N4BP2L2, METAP2, METTL26, SLTM, XBP1, GPI, NEDD8, RSF1, SARAF, CCNL1, HNRNPA0, CCND3, MGMT, DNMT1, HMGB3, SOD2, CIB1, LSM7, HCST, HLA-E, ATP6V0B, PRKAR1A, SMARCC1, MAT2A, UQCRQ, SRPRA, RPL31, FAU, PLAAT4, HSPH1, RNF114, PSMB4, NSMCE1, HERPUD1, NUTF2, MT-ND4, CHMP2A, CNN2, CBX3, CCT2, PLEK, PAK2, LDHB, SERP1, H4C3, ATP6V0C, MICOS13, ATXN2L, S100A4, TNRC6B, UBA52, ARHGDIB, FKBP11, CCDC88A, RPS21, TMEM258, SNRPC, RAC2, GSTO1, EIF3D, LMNA, GNG7, SELENOW, PTMA, CD38, NOSIP, SPTAN1, CDK6, GOLPH3, EEF1A1, REX1BD, OSTC, CST3, TSPYL1, ATP5PF, WSB1, ELOVL5, CDK2AP2, SELENOH, SEM1, NDUFS6, JUN, EIF3E, TMEM123, DCXR, CFL1, UBE2J1, MAP2K3, TCEA1, VPREB1, PTTG1, ARLN, PGM2L1, HSPA5, RSBN1L, RPL28, CD34, TRABD, PGLS, WASF2, KHDRBS1, NDUFA2, ATP5MG, DHX15, ANP32B, DNAJC7, TRA2A, POLD4, RPL14, TMSB10, CCNH, POMP, ANKRD10, TAF15, H2AJ, AKAP9, FXR1, JUND, SCAF11, VMP1, RBM25, TSC22D2, SERPINB1, SP100, VAMP8, CIRBP, NUFIP2, EEF1B2, BAG3, HSPA1A, XRN2, NDUFB9, GADD45GIP1, EBPL, KLHL24, COX5B, CD9, COPS3, GTF3A, RPS27A, SMIM3, EIF2AK4, AZU1, RPL36, GADD45B, RWDD1, SNRNP200, EIF4H, TMEM205, RPL15, CXCL8, RPL18A, LY6E, DAD1, PHPT1, LAMTOR2, BTG3, UBC, SEC63, CLEC11A, BLVRB, CTCF, NDUFB11, RPS20, MT-ATP6, RPS19BP1, MRPL41, SYNGR1, ZCCHC7, OGFRL1, IGBP1, SERF2, MRPL11, BTG1, YY1, UBE2S, SUB1, MCL1, RPS3A, NFKBIA, MBOAT7, GAPDH, MPO, RSL1D1, CHD3, CFD, AFF4, RPL4, UBE2A, CCT6A, NOP56, CCDC124, CUTA, VAMP5, DUSP1, SNRPD1, NDUFAF8, YWHAE, PTPRE, IRF4, CCNG1, TOMM22, COX4I1, NPC2, PSMA7, RFTN1, ATF4, PAPOLA, ATP5MJ, BDP1, CDCA7L, LAPTM5, HLA-DQB1, CCT4, COX7A2, GMFG, TFAM, RPL11, NPDC1, H1-4, RPL9, MRPL51, RAC1, SNRPG, RBM39, RPS15A

Column: BLOOD_BLD-2023-019721-mmc4.xlsx-all_clusterLMPP_pat_ctr_Wilc_cs-Unnamed_0
Caption: Supplemental Table 3
Genes (2285): MDH1, SDHB, ARPC3, REX1BD, VGLL4, TFDP2, SS18L2, PSMG2, WASL, UQCRQ, NDUFB1, BAG3, ICAM3, CPNE3, KMT2E, TRAPPC2L, UBA2, MT-ATP8, PFDN6, ZBTB35, IFITM2, TMED3, BANF1, RPLP0, USP48, HDAC1, NAA38, C14orf119, KDM5B, KRR1, MAPKAPK3, RPN1, FLT3, CCDC59, RPS3A, SWI5, TBC1D5, ABCF1, SNRNP200, DDX18, SYPL1, TSC22D4, RTN4, MBNL1, RCC1, GAMT, EIF2AK4, IGLL1, SEC61G, CHMP2B, TCF25, SUMO1, ADRM1, TRA2A, PPP6C, PPIL4, HNRNPA2B1, PA2G4, DCTN2, CELF2, S100A4, ERCC1, NDUFA6, TPI1, NDUFB11, GLUL, EIF3H, PIK3R1, COX17, RPS15A, VPS36, DNMT1, CST3, B3GNT2, RAB11FIP1, S100A6, MAP3K8, IFT20, CD81, MRPL28, ZNRD2, TXNL4A, ANTKMT, DGUOK, MSI2, PTPN1, MYL6, CDC5L, MTDH, PSAP, TUSC2, GNAQ, EAPP, METTL26, GRB2, APPL1, TTC17, TMED2, MRPS16, EIF3I, IDH2, EIF4E2, TRABD, LRRFIP2, C1QBP, AP2S1, ANAPC15, AMD1, HLA-DPB1, RNASEK, NSMCE1, TMEM258, PYURF, EPC1, SMU1, RPL32, POLD2, CD46, TMED4, CSDE1, BCL11A, ISCA1, NDUFV2, SMS, RPS17, RSF1, RWDD1, RPS3, CAMTA1, KMT2A, NXT1, RPS29, SH3BGRL3, TNFRSF14, RAB7A, PPDPF, GNG5, SEC61B, TPR, RNF138, ATP2C1, ACAP1, EIF4G1, TMBIM6, UQCRH, CDC26, SLC39A4, ZNF428, DUT, NDUFAF4, GLIPR1, ANAPC5, CALM2, XTBD1, ANXA11, MRPL13, PDCD6, SMNDC1, MRPL18, ATP6V0B, INO80E, BCAP31, NDUFA12, CD37, TSC22D3, DYNC1H1, ZNF24, UGP2, CLTA, HSD17B10, RPA3, RPL37A, SCAND1, DDX24, RO60, COX6A1, SSU72, PDAP1, CFAP20, MKRN1, SERBP1, GTF2I, TMEM160, ENY2, CCDC57, MAP1LC3B, RPL31, RPS9, NOP58, CCDC28B, CCND3, FMNL1, NKAP, TMEM123, PXMP2, THRAP3, RBM42, CNOT7, POLR2I, URI1, GPBP1, FAM229B, PSMB5, SOCS2, YME1L1, ELAVL1, RNF115, MRPS26, IFI27L2, DBNL, DNAJC3, RAB13, UQCC2, SRP14, LGALS9, ZNF581, TOX4, SHISA5, STMN1, CANX, RUVBL2, OCIAD1, MLXIP, HSPH1, RPL7A, VBP1, ASXL1, CHMP4B, NIBAN3, PLPBP, NIPSNAP3A, CHD9, ARID4A, NRM, DNAJB6, PHGDH, SSRP1, LMAN2, GNA15, C9orf78, RPL26L1, IFT25, SF3A2, CPSF6, TCF4, IFI6, MIS18BP1, LST1, ARL5A, ZFAND1, FAM177A1, PDCD2, AKR1C3, LIMD2, SNRPB, NBPF14, MRPS33, ASAH1, HMGN2, RPL5, NKTR, FLI1, LSM2, REST, LDLRAD4, ARF1, RHOA, EZR, MAP4, SLC25A26, H2AZ2, CISD3, FKBP4, YWHAH, VCF2, RPP38, PNN, LSM7, NPM3, HMGB2, TUBB, USE1, THYN1, IPO7, RFC1, EBF1, EEF1B2, ECHS1, RPL30, ZNF706, COA3, LENG8, ANKRD11, NRDC, ZNF292, ERLEC1, ORMDL1, PSMB4, HTATSF1, DDAH2, POLR2K, EIF5B, MYADM, CDK2AP1, MPG, LRRC59, PIGP, RNF5, TTC9C, ARHGEF2, RTRAF, SNRNP70, ARL6IP5, HDGF, DDT, PPIG, ENSA, HLA-A, EIF3K, TYROBP, STT3B, NDUFB10, POLR2J, CNN2, NCBP2AS2, H3-3B, SKP1, RPL23, NGLY1, BBX, NDUFS5, PRDX1, NSD3, STAT3, ARHGDIA, UXT, DDX17, BACH2, VDAC2, SDCBP, MOB1A, CIAO2A, HNRNPH1, UBE3A, RPL35A, SNRNP25, RPL38, RPS23, GLRX, CAST, CD24, DAZAP2, MED19, EIF1, C15orf61, BID, ITGA4, PHF19, RPS10, ZCCHC8, SRSF5, SMARCA4, UBE2D2, CHD1, SELL, FAM162A, PNKD, RAB4A, EIF4EBP1, UBE2L3, PBRM1, EIF5, PHF20L1, RANBP1, MCFD2, C6orf62, RPL15, AKR1A1, NRBF2, CDKN1A, SUPT4H1, PPID, ARMCX3, ARC, IER3, MAPRE1, MRPL22, ETFA, HNRNPD, CD38, ZMAT5, RPL13, PHF5A, COX7A2, MT-CO3, RNF130, FRG1, CLK1, CFL1, REEP5, TMOD3, NDUFS4, STRBP, CDK6, STAG2, PHYKPL, SNX5, IQGAP1, FIS1, MEA1, TSPYL2, ACADM, MZT2B, SELENOW, CALHM6, CMC2, HNRNPA0, XBP1, DPM2, GALNT2, HINT2, SREK1IP1, ABI1, LMAN1, AK2, USP15, METTL5, CSNK1A1, MAD2L2, KRT10, RNF213, TLE5, NUDCD2, SF3A3, SPCS2, TIPRL, AIF1, KTN1, CDC123, NOP10, RPL17, OXA1L, NDUFA5, TTC7A, SMC5, TSPAN3, HLA-DRA, LARS1, RGCC, KPNB1, MRPS6, ESD, SUPT16H, MEF2C, HNRNPA3, BRD2, GABARAP, GPN3, PHF20, EPB41, VPS4B, UQCRFS1, ZBTB20, P4HB, PPP1R15A, XPO1, OSTC, ANKRD10, RPS11, CYFIP2, NOC2L, HMGXB3, DUSP2, FHL1, NDUFA10, BIRC6, TFPT, UQCRHL, ISG20, SEC62, KLF6, LAPTM5, BCAT1, PSMA3, PRRC2C, FAM174C, DENR, APOBEC3C, DNAJC7, SUDS3, TIMM13, CAT, RPL7L1, USP10, SNX3, VPS35, NASP, TSEN34, VAPA, TXNL1, GLUD1, MT-ND2, GINS2, FAM111A, LSM12, MYL12B, P2RY8, EIF4EBP3, NONO, APRT, SVBP, CD82, DNTTIP2, GGCT, CD69, ATP5ME, CHRAC1, SRSF10, MRPL51, USP16, MIF, RPSA, CDC40, STAT1, DPM1, HDDC2, PECAM1, RALY, MRFAP1, ZRANB2, CIRBP, H2AJ, CUTA, MAF1, LTAP1, MORF4L1, MEAF6, TALDO1, PSMA4, SCAF11, TAX1BP1, PSMF1, TRAPPC6A, ALKBH7, H1-3, GCC2, GTF2B, POLD4, ISYNA1, SELENOH, MCRIP1, NEDD8, PPHLN1, GSTO1, TMEM141, ARMH1, ZFP36, HERC2, ROCK1, EBPL, RPL7, KLF10, DDX39A, BPTF, SPCS3, SF3A1, MAT2A, COX8A, FIBP, ZEB2, GUK1, PSMA5, TUBA1B, DNAJC19, PDIA6, ING5, EMP3, S1PR4, NKAPD1, MPHOSPH10, SRRM2, NDUFB6, SRSF4, AAMDC, TUBB4B, WAS, LUC7L2, DNAJC9, WASF2, RPAIN, TMEM219, SLC25A6, TCERG1, NOP56, RPL37, RRP1B, CEP57, ST13, REV3L, NRIP1, JUNB, C22orf39, LSM1, EWSR1, SELENOS, YWHAE, DOCK8, DNAJB1, PDCD5, CALM1, PSMC3, SETD2, DNAJA1, DBN1, NICOL1, FDPS, SUMO3, ELOC, TMEM126A, MEST, MRPL9, SON, MRPL54, ARPC2, RFTN1, UPF3A, NELFCD, HSPA4, PFDN5, COQ4, TTC3, FRMD4B, CLNS1A, GHITM, CCDC6, UROS, APEX1, JUP, MDH2, SPAG7, CISD1, UTRN, ATP5MJ, SNU13, RPL41, PTBP1, SBDS, LGALS1, BAALC, DDX3X, GLRX5, SRSF1, UBXN4, RPS5, GTF3A, PRDX6, UBE2L6, RASGRP2, LRRC26, PTMA, MDP1, PSMB1, RABAC1, PPP1CC, PSMB10, DYNLL1, HPS4, SERINC3, EIF3A, EBNA1BP2, H3-3A, ARL6IP4, MDM4, BZW1, ATRAID, MRTO4, AKAP17A, SKAP2, MIDN, BTG1, DYM, SND1, CCDC25, ANKRD12, GYPC, COPS5, CHD2, PFN1, EEF1A1, DMAC1, CCNL1, FAM204A, NUDT5, MRPL34, SURF2, NCBP3, TGIF1, NDUFS7, NAXE, BCLAF1, NME1, DNAJB11, RBBP7, B2M, MRPS35, MED13L, CCDC34, TGS1, DUSP6, ISCU, NR4A1, MFF, DNAJA2, ID3, CCDC12, MRPS34, CDCA7L, YPEL5, DCTN3, TIMP3, EID1, TMEM14B, RNF114, ATP5PO, HNRNPDL, STX8, DYNLT1, PTPRCAP, MPO, MT-CYB, ATP5F1B, NCOR1, MRPL41, CPT1A, PRKRA, RNF187, CASC3, IRF1, APLP2, AKR7A2, RELB, EEF2, BNIP2, MZB1, TMEM59, YBX3, STIP1, ZDHHC24, TAF9, CHCHD2, ZC3H8, JUND, ACAP2, MICOS13, COMMD4, DEDD2, ITGAE, ATP5PB, ABHD14B, COMMD1, BST2, CHCHD3, SFPQ, CCNDBP1, PSMB3, ARL4C, ZFAND6, CD79B, RHOG, UHRF1, NIPBL, CEBPZ, ATP5F1A, SCP2, TPGS2, SMARCD1, POLE4, PHB1, TMEM167A, CHCHD10, DDA1, DNAJC1, TPT1, RPL28, SF3B6, RPL9, MAX, WDR33, MED30, HIGD2A, CHD6, UBXN2A, SSR3, XRCC5, RAD23A, UBL7, BLVRB, USP1, ZFAND2A, SNRPD2, HCST, PCBD1, TSLIG1, SERP1, HSPA6, ILF2, TPP2, SRSF3, RPL34, MRPL27, H1-10, PARVB, CYC1, BOLA3, ID2, FHIT, LDHA, MYL6B, RPL29, PMPCB, GOLPH3, RSU1, RAB5IF, SCCPDH, RSRC2, CACYBP, UBE2G1, PRKAR1A, PET100, SRRT, C1orf52, PRDX5, HSPD1, AREG, POLR2E, SP100, IRF2BP2, NOL7, PPIB, RHEB, PHPT1, SMIM19, CD79A, MRPL20, HMGB1, DCK, RPS26, THOC7, LCP1, MRPL14, ATOX1, BTF3, GTF3C6, HADHB, NDUFS6, IQGAP2, FOXN3, GAPDH, VPREB1, VPS51, H1-4, SNRPD1, TERF2IP, RPS27A, DHX36, STX10, VPREB3, NDUFS3, CMPK1, TXN2, LSM4, CENPW, GPSM3, CD47, TIMCC, CD55, CHCHD1, VCP, FNBP1, LSM8, TECR, RPL19, RPL18A, ATP5MK, COX5B, NOPCHAP1, ROMO1, EXOSC5, COX5A, TUFM, SAT2, IDS, EMC7, SH3BGRL, SMIM10L1, TMCO1, AKAP13, C12orf75, KPNA3, RCN1, PPP2R2A, PPP1R14B, PSME1, HSPA1B, MRPS11, IMP4, RPS18, CYGB, ZNHIT1, TMEM147, CTNNB1, OTUB1, PBDC1, ATP5MF, NUDT21, HADHA, HMGN1, MRPS27, UPF2, SF3B1, ABRACL, IER2, SAFB, RPL10, GRHPR, SMG1, SMIM3, SRGN, FKBP8, WDR43, MTHFD2L, FLOT1, BRD4, NDUFC1, TOMM22, GTF2A2, TMEM14C, C1QTNF4, CRCP, SUMO2, YWHAG, RAP1B, KXD1, RNMT, LSP1, CCND2, RPS4X, UBB, VAMP8, ACIN1, LTA4H, MGST3, EIF4H, RPS15, LAMP1, SDR39U1, PLAAT4, ZYX, TXNDC17, BAG1, EMC10, DCTPP1, NDUFS8, MAPRE2, RPL21, SUCLA2, POLR1D, CXCL8, PIM3, FLYWCH2, PSMD11, ANP32E, BZW2, NDUFA8, AAMP, MSH6, SCAF4, PPP1R12A, MTCH2, RSRC1, SNX2, IMP3, TAF7, UBA52, COX7C, NDUFAB1, PSMB9, SPINK2, ANP32A, FAM120A, TUT4, PRP4K, NT5C, RUNX1, TRAPPC1, SPAG9, SZRD1, DDX6, SH3KBP1, ETFB, DAZAP1, NDUFB2, NOP53, YTHDF2, IKZF1, PSMC5, KMT2C, TBCB, CEP170, RBM33, RSBN1, TUBA1A, VIM, NUCLEOLIN, RPL11, ARPC5L, DHRS4, ZCCHC7, JMJD6, NOLC1, GNAI2, LYN, ELOVL5, SUMF2, CAP1, HSPA9, GNB2, LIMS1, RPL27, N4BP2L2, TMEM11, MICOS10, LAPTM4A, SCAI, NANS, RPL4, DUSP23, NFKBIZ, SMAP1, NSA2, ATF4, MATK, ZC3H15, PLIN2, LEPROTL1, YWHAB, XRCC6, TOMM20, MPHOSPH8, ARF6, BCL3, ATP5MC2, PRPF6, COX7A2L, RPS19BP1, ACTG1, CD34, RPL36, PRKCSH, RPL35, DDX46, LAMTOR4, POLR2H, PSMA6, SF3B5, CAPZA2, TRMT112, TSC22D1, CREG1, SDF2L1, HNRNPK, SRP19, EMC4, BAZ2A, BTF3L4, HNRNPM, OLA1, CD63, WDR54, NDUFV1, CHMP2A, ZNF106, DHX15, LEMD3, PNISR, ZFR, MT2A, S100A10, RPS8, PNRC1, POLR2G, SLIRP, PTMS, NCBP2, SSH2, RPL24, NUCB2, EIF2AK1, NAP1L4, MT-ND6, RACK1, RPL36A, MRPL43, WAC, NDE1, CWC15, HP1BP3, EEF1D, NUDT1, RPS25, SIAH2, HLA-DQB1, PGAM1, RBMX, RBM25, ATP5MC3, CDKN2AIP, CHST11, NARF, COPE, PRKCB, RPL26, GNPTG, CAPZB, PTTG1IP, EBP, NFKBIA, PRPF8, TGFB1, LAMTOR2, INTS10, AHSA1, PIH1D1, TCEA1, POLR3GL, CHD4, DPP7, HSP90AA1, MANF, FOSB, RABEPK, FAAP20, PGD, MRPL16, RPS20, DARS1, SF1, HSPA8, DPM3, APIP, PUF60, HLA-DMA, CSTB, MED28, NREP, A1BG, NFKBID, YWHAQ, AP3S1, G3BP1, ZFP36L1, HINT1, OST4, PCIF1, UQCR11, TXN, CALR, HSP90AB1, NUP50, ATP5IF1, SPTLC2, CUX1, SFSWAP, GATA2, DNTTIP1, RNPS1, MT-ND4L, PLAC8, H4C3, LARP4, IFRD1, SPN, PPM1K, VMA21, BTG3, PARVG, MYG1, DDX21, TYMS, LUZP1, TMEM230, SOD2, M6PR, RPL12, ARLN, ZFP36L2, ZC3HAV1, CYTIP, RSL24D1, NIFK, CMTM6, FGFR1OP2, BRK1, SMARCA2, SECISBP2, RNF126, NAP1L1, NUFIP2, EGFL7, SUCO, ARHGAP15, FBXO7, POP5, GTF2F2, ARF5, POLR2F, IFITM3, GTF2F1, MACROH2A1, NME2, HEBP2, FIP1L1, CNST, MDK, RAB11A, PIK3AP1, EIF2S3, EIF2S2, SMARCB1, RAC1, SMARCA5, EDF1, SVIP, ETS2, CCDC69, TCEAL4, NR3C1, RNASEH2B, PPP4C, MRPS18C, GRINA, HM13, FKBP2, ELF2, KGD4, WAPL, SDF4, IREB2, C19orf53, MNAT1, PPM1G, EIF4A2, MT-ATP6, MRPS12, POMP, LSM14A, TFAM, NDUFA13, ZNF638, KLHL23, MLEC, MRPS5, CXCR4, PAICS, FKBP11, MRPL11, HPS1, CNOT2, GSTP1, MMP24OS, MAN1A2, GNPAT, GLG1, LAT2, RPL22, POLR1H, COPS3, MARCKSL1, NHERF1, RC3H1, ME2, KLF3, MIEN1, SF3B2, SPCS1, TMED5, PTPMT1, MRPL24, PEMT, RALBP1, FABP5, PFDN4, SDHC, FOS, STRAP, DDX27, CALM3, ZNF22, FUS, ZSWIM7, IGFBP7, RB1, RNASEH2C, GGNBP2, HDAC2, MRPL4, ERICH1, UQCR10, FBXL5, CD164, LAMTOR5, SNX6, ERGIC3, CNBP, BEX3, BCCIP, PRDX3, NME3, PPP4R2, GADD45B, H2AX, MRPL2, HSPE1, APP, HLA-DRB5, PRMT1, PEBP1, PPP1R10, ACTB, PRDX4, FOXP1, YY1, CCDC88A, RAC2, LSM6, IFITM1, CKS2, STARD7, DOCK2, VTI1B, HMGB3, LY6E, RPLP2, UBC, RPS4Y1, STOML2, SARAF, COPA, ERO1B, JCHAIN, LIG1, LYPLA1, SYNGR2, TMEM243, CD52, MPST, MT-ND5, PUM1, PHIP, MT-ND3, PRSS2, LAMTOR1, JUN, ATP6V0C, MLX, ARF4, UCHL3, LRIF1, SH3GLB1, CENPK, VPS28, RBIS, ODC1, TKT, FAM133B, EIF1AX, DNAJC8, IDI1, CLIC1, DYNLRB1, RPL23A, MPP1, VAMP5, NDUFB7, PHB2, HNRNPF, RAB2A, KDELR2, CRIPT, SPG21, AP2M1, MRPS21, PRKDC, CDK4, BAZ1A, SMC1A, SYTL1, RPL10A, SRSF11, ASCC3, EMC6, UBE2N, YTHDC1, KAT6B, KLHL24, PSMD4, ITGB1, TMEM183A, EIF3E, CWC27, YAF2, UTP11, SCNM1, TPM3, FTH1, ARRB2, PXK, C1orf35, ATP6V0E1, CD99, HELLS, TAPBP, REL, SEC63, TMEM70, ACP1, DNAJC4, NCOA7, DDX49, SIVA1, PFDN2, RHOH, HDLBP, NABP2, HCFC1R1, HSP90B1, NBDY, HHEX, KIF5B, CARD19, AIP, SNRPG, NAA10, SMDT1, POP7, TMEM50A, PPIH, RNF216, RNASET2, ARPC5, TPM4, RPL18, HMGN3, RAB10, GPX4, TMEM97, H2AZ1, UBE2E1, CHD3, RAB8A, POLE3, APBB1IP, RNF168, RPS6, TAGLN2, SAFB2, PCBP2, PQBP1, LSM10, EIF3J, RBM17, JMJD1C, EIF3G, TPGS1, POLR1F, PAIP2, SINHCAF, CIRSR, ACTR2, UQCRC1, PRPF40A, NRROS, COA4, LSM3, EIF3F, MGMT, FXR1, HOXA9, DUSP1, BCAS4, CD53, STK17B, CIAO2B, PGK1, TIMM10, PCNX4, RGS19, KDELR1, DDOST, DNPH1, PCNP, PSMA7, COPS9, NAA20, GNAS, GRPEL1, SLC25A36, RPS12, MRPL32, CCNG1, RAD23B, HNRNPU, SSR2, FTL, MAP7, GRSF1, TPRKB, UBL5, EIF4E, ZNF738, NENF, LZIC, PFDN1, HNRNPH3, LRRFIP1, MRPS15, CEBPG, ITM2C, TRMT10C, TRIAP1, TM9SF2, ZNHIT3, NGRN, COX6C, FXYD5, CLEC2B, TAF11, TCP1, LYRM4, MZT2A, ENO1, HECTD1, AATF, TIMM17A, ATP6V1G1, CCDC85B, CALCOCO2, PRPF38B, MPLKIP, ATP5MC1, BDP1, UQCRC2, NDUFB4, CNOT4, TSPYL1, CISD2, HNRNPR, KIF2A, BLOC1S1, YBEY, SMARCC1, COA1, IP6K2, HLA-E, PGLS, DPY30, SFXN1, MRPS24, ELP5, RAB14, ARIH2, FBL, EGR1, CHCHD5, PARP1, MCM5, CNTRL, DESI2, CMTM3, SNRPA1, MYDGF, PRMT2, SNRPB2, MESD, RPS16, JPT1, RPLP1, GPI, ALDOA, RPS13, WBP1, ZNF207, PHF14, IDH3B, RB1CC1, XRN2, GDI2, PABPN1, FAM216A, WASHC4, PTTG1, SRP72, PSMB6, ERH, BAX, RPS14, EIF3M, CORO1B, CD74, EIF3L, ARID4B, SMIM24, MTF2, BBLN, RSL1D1, UBA1, H1-2, SSNA1, PDE4B, TIMP1, CYBA, CDC42, PLEKHA3, EIF3B, CAPG, RPS21, CMTM7, NME4, LUC7L, DSTN, RBM39, CWC25, PTRHD1, PIN4, MAZ, BSG, VDAC3, ANKRD17, RPRD1A, CEBPZOS, COPS2, DHX30, SF3B4, FNTA, SYK, DHX9, FYTTD1, TAOK3, MCUB, ACOT13, RPL27A, ITSN2, NUDC, LMNA, NDUFA1, TLN1, EIF6, RTN3, MFAP1, SYF2, PDIA3, DNAJC15, PMAIP1, STAU1, MPC2, KANSL2, TMPO, RILPL2, SSBP2, BRWD1, GADD45GIP1, ARHGDIB, SSBP4, AKIRIN1, PPIA, RBX1, LUC7L3, OXLD1, RBCK1, ANXA1, SLTM, RPS2, AKAP9, CLEC11A, IFI16, EIF2A, SNRPE, DDX5, SLX9, CNIH1, TBCA, SEPHS2, C12orf57, PSME2, MT-ND1, TIMM17B, BCAS2, ANKLE2, UBQLN1, MYL12A, YWHAZ, CDCA7, PKM, KRAS, CLINT1, BUD31, CIAO1, RPS24, ATP5F1C, ERGIC1, SEC11A, DHRS7, MT-CO1, LAGE3, CLTB, IK, ZCCHC17, ATXN10, PAM16, MYCBP2, ITGB1BP1, CYCS, PAXX, HNRNPUL1, RPL6, PTP4A2, NUCKS1, ZMAT2, EIF4B, CSRNP1, GABARAPL2, TMEM256, UFC1, ARID1B, RTF1, PLP2, GNG7, RAD21, ETHE1, RAB1B, CCT7, U2AF2, RBBP6, NDUFAF8, UBE2A, GOPC, RHOF, MRPL36, DKC1, FAM53C, LRRC58, STARD3NL, ADA, HMGA1, CCT4, JTB, NFE2L2, ZCRB1, MRPL37, SATB1, COPZ1, SQSTM1, COXFA4, LDHB, PRR13, HCLS1, METTL9, RNF7, DNTT, RTF2, PAPOLA, JAK1, MRPL33, TMSB10, PAFAH1B3, ATP5F1D, CKS1B, GNAI3, MSN, RPS7, TIMM9, PPP1R18, COA6, PPP1R2, CZIB, CHORDC1, SMC3, TMEM205, SMIM20, TRIR, NDUFAF2, PHF3, SELENOK, SLC25A39, NOP14, CENPX, ZFAND5, ACAA1, PSMB2, MRPL40, HNRNPC, SELENOF, PPP1CA, COX4I1, COL6A3, NUDT2, PCMT1, NPC2, TRAPPC5, DBI, SET, IER5, CDV3, MRPL21, CD48, AIMP1, TOB2, RGS2, COMMD6, DCAF16, UQCRB, NDUFA3, SOX4, SSR1, DAD1, CSF3R, TAF10, SHMT2, SNRNP40, SERPINB1, TAF15, ID1, MCM4, RPP30, ZNF326, PSMD8, ATRX, PSIP1, CCT6A, HLA-DPA1, COX6B1, NDUFA2, MAPK1IP1L, MRPL3, CDK12, POLR2L, G3BP2, H2AC20, SAT1, EMB, SPTBN1, UBXN1, CIB1, LYL1, SNF8, SRRM1, PTGES3, SRP9, INTS11, SRM, CCT5, ITPA, PIN1, SERF2, SLC25A5, CD44, TSTD1, NFAT5, HADH, TNRC6B, TRIM44, ALG2, TMED9, SRSF2, HAUS4, NDUFA11, SAP18, MMADHC, MED10, WTAP, RNF125, USP3, H2BC12, DGCR6L, NPDC1, NCOA4, AFF1, SYNCRIP, DCXR, AUP1, RGS10, PABPC4, AKIRIN2, HSD17B11, RPL39, BACC1, ATG3, CCT8, SUB1, UBE2E3, CFAP68, FNBP4, PSMD12, TAF1D, HNRNPAB, SMARCE1, ADGRE5, HLA-C, SLC38A2, SUGT1, SNRPA, DHPS, CKAP2, FSCN1, EPN1, EEF1G, TOP1, HNRNPA1, NELFE, ETV6, IGBP1, DNM1L, TTC1, CXCL2, CAPNS1, ATF7IP2, HLA-DRB1, TGFBR2, APH1A, RALA, NDUFB3, RABEP1, GCHFR, ASH1L, ATP5MG, PKN2, URM1, TRAM1, RBBP4, RPL13A, STK32C, WBP11, GSTK1, UTP23, RSRP1, NDUFB5, ANKRD28, DCAF7, ZNF593, UBE2K, MRPL47, RRP7A, EIF3D, COPS6, RIOK3, UBE2B, ATP6V1F, ATP1A1, UBE2D3, UBE2I, CRTAP, MBP, BEX2, MRPS7, TXNRD1, HSPA5, COX20, DDIT4, LITAF, CUEDC2, SPINT2, RIF1, CBX5, MT-CO2, ANAPC16, PTPN11, BSDC1, SERPINB6, SUCLG1, CDK2AP2, NUMA1, YBX1, RPN2, KRTCAP2, TMED10, PRELID1, SNX17, HPRT1, TMEM179B, TDG, STK17A, AHCY, ACYP1, TMEM208, STMP1, FDX1, RPL22L1, TYW3, NDUFB9, NPEPPS, SLC3A2, SLBP, SEC14L1, BUD23, EIF4A1, EVL, GET3, MED29, TLK1, HSBP1, CAPRIN1, PCF11, EHMT1, HSPA1A, FUNDC2, PPIP5K2, RNF181, MCTS1, CITED2, TIAL1, XPA, CCNB1IP1, NOB1, ECH1, MACF1, ILF3, WASHC1, HIF1A, ELF1, MRPS23, SERTAD1, NOSIP, SEM1, OAZ1, SSR4, PAFAH1B1, CAPZA1, MRPL17, RPS19, FDFT1, U2SURP, FAU, CCT2, CCDC167, PNP, FKBP3, ADSS2, POLR2B, COX16, MRPS25, RPL8, SRI, RBM3, RANGRF, MRPL52, NBEAL1, CORO1A, USP22, SPI1, PPP2R1A, AFF4, GOLGB1, LTB, DEK, MYH9, SLC2A3, ANAPC11, MIER1, TSPO, NPW, C11orf58, ADK, LSM5, PTOV1, UTP18, THOC2, EMD, FYRD1, SLC25A3, ERI3, COX14, ACTR3, NOP16, MPV17, CCAR1, ZNF800, OCIAD2, RAB6A, SEC31A, EIF5A, C15orf40, PLEK, TOMM7, ZNF302, NFATC2IP, EIF1B, EPRS1, ADH5, PABPC1, PCM1, VDAC1, NSD1, CBX3, SMIM26, BARD1, MCM7, CCT3, CRYGD, WDR83OS, PAK2, DNAAF2, H1-0, HLA-B, C19orf25, ARGLU1, HSPB1, CPNE1, MT-ND4, PHACTR4, MTCH1, GLRX3, DECR1, FKBP1A, SRSF9, AURKAIP1, ADSL, SHOC2, NPM1, SELENOT, TIMM8B, CCDC124, ERP29, RAMP1, GOLGA4, SOD1, UBE2J1, TMUB1, RCSD1, MCL1, ABCE1, RAP1A, ATP5PF, DDX3Y, TXNIP, PSMD2, ARHGAP4, RPS28, METAP2, ANP32B, NUDT22, GMFG, MRPL55, RPL14, BTG2, MCRIP2, TMEM165, KHDRBS1, FUBP1, NUP58, UCP2, POLR2A, TMSB4X, RBM8A, UFM1, RP9, RPL36AL, SNRPD3, RNF111, HAX1, VMP1, SNRPC, SNRPF, KIF9, PSMC4, PIAS1, SRPRA, SSBP1, CASP4, MTPN, RAB11B, CCNI, PTPRC, DCTN1, SMCHD1, EI24, RSBN1L, PNRC2, PTDSS1, TFG, KDM5A, BCL7A, SRSF7, NTPCR, CAMLG, RANBP2, ITM2B, TMEM18, CFDP1, CYB5A, ETF1, PTPRE, HPCAL1, CHIC2, SSB, CDC37, TRA2B, NUDT8, PRSS57, NBPF26, RPS27, NACA, TMA7, MRPL57, DDRGK1, RPL3, NHP2, SASH3, CENPU, CSNK2A1, RAN, PARK7, NDUFAF3, MLF2, TOP2B, SKIL, OSBPL8, DAP3, DRG1, SEC13, PSMG4, CLPP, TOMM40, IMPDH2, RNF145, TMEM134, MRPS18B, MAGOH, COX7B, CNPY3, PSMB7, DNAJC2, PSMD7, RBFA, RWDD4, ELOF1, RPS27L, AKR1B1, CELF1, BNIP3L, ZFAND2B, PDE4D, C5orf24, ATXN7L3B, ISG15, EIF4G2, SREK1, ATP5PD, AHNAK, HERPUD1, SLC27A5, SYNGR1, COMT, PRDX2, NUTF2, NKG7, PPA1, UBAP1, ELOB, S100Z, SENP6, RFXANK, CARHSP1, KDM6B, WSB1, HSF1, HSH2D, HOPX, PCBP1, DRAP1, TOMM5, ATP5F1E, PLCB1, PSMB8, PYCARD, STK4
